Paper: PMC6642297
Gene lists read by software from the paper's tables and supplementary files (Rummagene). Names were converted to human gene symbols, whatever the organism studied; row order is not kept.

Column: JCLA-33-e22918-s001.docx-0-Supplemental_Table_S1_qRT-PCR_Primers_sequences_4
Caption: followed as the manufacturer's instruction book. The primer sequences were listed at supplemental Table **S1**  Click here for additional data file
Genes (9): USP34, WHAMM, EIF2AK4, CREBBP, RIMKLB, GLS, VMP1, DENND4C, GAPDH

Column: JCLA-33-e22918.nxml--Host_gene
Caption: Through edge R analysis, 60 host genes of DE circRNAs were enriched (Table **1**)  Host gene enrichment of differentially expressed circRNAsAG2_CPMSPATA7EIF2AK4RMDN2PLEKHH2USP34ASAP2ATP12ATRIM6PRDM2OAS1ZTANGO6VMP1ANKFY1AKAP10B4GALNT2RYKBRWD1PAK2SLC38A9PARP8WHAMMSCAPERUBR2OSBPL1AWDR7LITAFCREBBPRSF1ACSL3DIS3L2PLEKHB2GLSAOX1RAPH1FAAHTRAF3IP1UBAP2LPOGZMINDY1DNAJC6RAVER2UBE3CDNAJB6RIMKLBPLXNC1PPHLN1CDS1CCSER1HERC6SULT1E1PRRC1SSBP2DENND4CSTC1NTRK2COQ3SYTL4CHM
Genes (57): DNAJC6, SULT1E1, STC1, SSBP2, PAK2, NTRK2, RSF1, WDR7, USP34, PPHLN1, AKAP10, FAAH, HERC6, EIF2AK4, SLC38A9, RMDN2, UBAP2L, PLXNC1, UBE3C, ASAP2, RAPH1, MINDY1, UBR2, VMP1, DNAJB6, ATP12A, DIS3L2, POGZ, BRWD1, CHM, LITAF, PLEKHB2, TRIM6, PRRC1, SYTL4, PRDM2, AOX1, OSBPL1A, SCAPER, PLEKHH2, COQ3, WHAMM, CCSER1, DENND4C, GLS, CDS1, RIMKLB, B4GALNT2, ANKFY1, CREBBP, SPATA7, RAVER2, IFT54, ACSL3, PARP8, TANGO6, RYK
